Paper: PMC13649964
Gene lists read by software from the paper's tables and supplementary files (Rummagene). Names were converted to human gene symbols, whatever the organism studied; row order is not kept.

Column: Table2.XLSX-Carbamazepine-Name
Genes (43): ACHE ADORA2A ALOX5 AR BCHE CA2 CNR2 CREBBP CSF1R CTSC CTSS CYP11B1 CYP11B2 CYP17A1 CYP19A1 DNMT3A EGFR EPHX1 GSK3B HDAC2 HMOX1 HSD11B1 HTR2A HTR2C JAK1 JAK2 KCNN4 LCK MAOA MAPK14 MET MST1R P2RX4 P2RX7 P2RY1 PRKDC PTGS1 PTGS2 SLC6A4 STAT3 TBXAS1 TNKS XPO1

Column: Table2.XLSX-Carbamazepine-Intersection_Top_15
Genes (5): CYP19A1 EGFR GSK3B PTGS2 STAT3

Column: Table2.XLSX-Phenobarbital-Name
Genes (45): ADORA2A ADORA3 AHCY AKR1C2 AOC3 AR CASP3 CCR2 CCR5 CNR2 CYP11B2 CYP2D6 EDNRA EHMT2 EP300 EPHX1 ERCC5 ESR2 FABP4 FEN1 HPGD KDR LDHA MAP2K1 MAPK3 MAPK8 MMP13 MMP2 MMP3 MMP8 MMP9 MPO NOX4 NR3C1 PARP1 PDE8B PGR PIK3CA PRKACA PTGS1 PTGS2 PYGL TERT TYMS VCAM1

Column: Table2.XLSX-Phenobarbital-Betweenness_Top_10
Genes (5): CASP3 EP300 MAPK3 PRKACA PTGS2

Column: Table2.XLSX-Phenobarbital-Closeness_Top_10
Genes (5): CASP3 MAPK3 MMP9 PGR PTGS2

Column: Table2.XLSX-Phenobarbital-Degree_Top_10
Genes (6): CASP3 MAPK3 MMP2 MMP9 PGR PTGS2

Column: Table2.XLSX-Phenytoin_Sodium-Name
Genes (32): ABL1 BACE1 BRD4 CDK2 CNR1 CSF1R EGFR FLT1 GCK GSK3B JAK1 JAK2 KDR LIPE MALT1 MAPK1 MAPK14 MAPK8 MET MPO NAMPT NOS1 NOS2 PPARG PRKCA PRKCB PTGS2 PTPN1 PYGL ROCK1 SIRT2 SRC

Column: Table2.XLSX-Sodium_Valproate-Name
Genes (12): AR CXCL8 CYP19A1 FABP4 HMGCR HSD11B1 HSD11B2 PPARA PPARD PTGS2 REN SHBG

Column: Table1.XLSX-SWISS_Raw_targets-Carbamazepine
Genes (93): ACHE ADORA1 ADORA2A ADORA2B ADORA3 ADRA1A ADRA1B ADRA1D ADRA2A ADRA2C ALOX5 AR AURKA BCHE C1R CA12 CA2 CA5A CA9 CDK1 CNR2 CREBBP CSF1R CTSB CTSC CTSS CYP11B1 CYP11B2 CYP17A1 CYP19A1 DNMT3A EGFR EPHB3 EPHX1 EPHX2 FADS1 GALR3 GRM1 GRM2 GRM4 GRM5 GSK3B HDAC2 HDAC3 HMOX1 HSD11B1 HTR2A HTR2C HTT JAK1 JAK2 JAK3 KCNN4 LCK MAOA MAPK10 MAPK14 MAPK9 MCHR1 MET MST1R P2RX1 P2RX3 P2RX4 P2RX7 P2RY1 PABPC1 PDE10A PDE2A PDE7A PIM1 PIP4K2C PLAUR PRKDC PRSS1 PTGS1 PTGS2 QPCT RPS6KB1 SLC6A3 SLC6A4 SLC8B1 STAT3 TAAR1 TBXAS1 TLR8 TNKS TNKS2 TRPM8 TSPO USP10 USP13 XPO1

Column: Table1.XLSX-SWISS_Raw_targets-Phenobarbital
Genes (97): ADORA1 ADORA2A ADORA2B ADORA3 ADRA1A ADRA1B AHCY AKR1B1 AKR1B10 AKR1C1 AKR1C2 AKR1C3 ALDH3A1 AOC3 AR BDKRB1 CA13 CASP2 CASP3 CASP6 CASP7 CASP8 CCR2 CCR5 CDC25A CDK1 CES1 CES2 CNR2 CSNK2A1 CYP11B2 CYP2D6 DAO EDNRA EHMT2 EP300 EPHX1 EPHX2 ERCC5 ESR2 FABP2 FABP3 FABP4 FABP5 FEN1 GABRA1 GABRB3 GDA GLRA2 GRK2 GRM4 HPGD HPRT1 IDO1 IMPDH2 KDM4C KDR KMO LDHA LRRK2 MAP2K1 MAPK3 MAPK8 MAPK9 METAP2 MMP13 MMP2 MMP3 MMP8 MMP9 MPO NOTUM NOX4 NR3C1 NUDT1 PABPC1 PARP1 PARP2 PDE8B PGR PIK3CA PLAUR PPP1CA PRKACA PTAFR PTGS1 PTGS2 PTPN22 PYGL SCN9A SLC22A12 SMO TERT TMIGD3 TYMS UPP1 VCAM1

Column: Table1.XLSX-SWISS_Raw_targets-Phenytoin
Genes (90): ABL1 ADORA1 ADORA2A ADORA2B ADORA3 AKR1B1 AURKA AURKB BACE1 BRD4 CA13 CA3 CAMK2D CASP1 CCND3 CDC7 CDK2 CES1 CHRM1 CHRM2 CHRM3 CNR1 CNR2 CSF1R CSNK1A1 CSNK1G1 DHODH EGFR EPHX1 F13A1 FLT1 GCK GRM5 GSK3A GSK3B HCAR2 HRH1 HRH3 HSD17B2 JAK1 JAK2 JAK3 KDM4C KDR LIPE MALT1 MAOA MAPK1 MAPK14 MAPK8 MAPK9 MAPKAPK2 MET MMP12 MPO NAAA NAMPT NOS1 NOS2 NQO2 PARP3 PARP4 PDE4B PDE4D PDE5A PIM1 PLK1 PPARG PRKCA PRKCB PRKCE PRKCG PTGS1 PTGS2 PTPN1 PYGL ROCK1 ROCK2 RPS6KA1 S1PR1 SIGMAR1 SIRT2 SRC TAAR1 TGM2 TNKS TNKS2 TRPA1 TTR TYK2

Column: Table1.XLSX-SWISS_Raw_targets-Valproate
Genes (96): ACHE ACLY ADORA3 AKR1B1 AKR1B10 AKR1C1 AKR1C3 AR CA1 CA12 CA2 CA4 CACNA2D1 CCR2 CDC25A CDC25B CDC45 CES1 CES2 CHRNA7 CPA3 CPT1A CSNK2A1 CSNK2A2 CTSB CXCL8 CYP19A1 DAO EDNRA EGLN1 EGLN3 F2 FAAH FABP2 FABP3 FABP4 FABP5 FDFT1 FFAR1 G6PD GABBR1 GPBAR1 GRIA1 GRIK1 GRIK5 GRM3 GRM4 GRM5 GSTK1 HAO1 HDAC3 HMGCR HSD11B1 HSD11B2 HSD17B3 HSPA1A KDM2A KDM4C KDM5C KMO LTA4H MIF NPC1L1 NR1H4 NR1I3 NR4A1 PEPD PHF8 PLG POLB PPARA PPARD PTGDR PTGDR2 PTGER2 PTGER3 PTGES PTGFR PTGS2 PTPN1 PTPRC PTPRG REN SERPINA6 SHBG SLC1A1 SLC22A12 SLC22A6 SLC6A12 SRD5A1 SRD5A2 TBXAS1 TERT TRPM8 UGT2B7 VDR

Column: Table1.XLSX-STITCH-Phenytoin
Genes (9): CYP2A13 CYP2C18 CYP2C19 CYP2C9 CYP2D6 CYP3A4 CYP3A5 SCN1A SHBG

Column: Table1.XLSX-STITCH-Phenobarbital
Genes (10): ALAS2 CYP1A1 CYP2A6 CYP2B6 CYP2C8 CYP2C9 CYP2E1 CYP3A4 HMOX2 NR1I3

Column: Table1.XLSX-STITCH-Carbamazepine
Genes (10): CYP1A1 CYP1A2 CYP2B6 CYP2C8 CYP3A4 EPHX1 IMPA1 SCN1A SCN8A SHBG

Column: Table1.XLSX-STITCH-Valproate
Genes (10): ABAT ABCB1 BDNF CYP2A6 CYP2B6 CYP2C9 GSK3B RELN SMN1 TSPO

Column: Table1.XLSX-Overlapping_targets-overlapping_targets_Carbamazepine
Genes (47): ACHE ADORA2A ADORA3 ALOX5 AR BCHE C1R CA2 CNR2 CREBBP CSF1R CTSC CTSS CYP11B1 CYP11B2 CYP17A1 CYP19A1 DNMT3A EGFR EPHX1 GSK3B HDAC2 HMOX1 HSD11B1 HSD17B2 HTR2A HTR2C JAK1 JAK2 KCNN4 LCK MAOA MAPK14 MET MST1R P2RX7 P2RY1 PRKDC PRSS1 PTGS1 PTGS2 QPCT SLC6A4 STAT3 TBXAS1 TNKS XPO1

Column: Table1.XLSX-Overlapping_targets-overlapping_targets_Phenobarbital
Genes (50): ADORA2A ADORA3 AHCY AKR1C2 AOC3 AR CASP3 CCR2 CCR5 CNR2 CYP11B2 CYP2D6 EDNRA EHMT2 EP300 EPHX1 ERCC5 ESR2 FABP4 FEN1 GABRB3 HPGD KDR LDHA MAP2K1 MAPK3 MAPK8 MMP13 MMP2 MMP3 MMP8 MMP9 MPO NOTUM NOX4 NR3C1 PARP1 PDE8B PGR PIK3CA PRKACA PTGS1 PTGS2 PTPN22 PYGL SCN9A SLC22A12 TERT TYMS VCAM1

Column: Table1.XLSX-Overlapping_targets-overlapping_targets_Phenytoin
Genes (46): ABL1 ADORA2A ADORA3 BACE1 BRD4 CDK2 CNR1 CNR2 CSF1R DHODH EGFR EPHX1 FLT1 GCK GSK3B HSD17B2 JAK1 JAK2 KDR LIPE MALT1 MAOA MAPK1 MAPK14 MAPK8 MET MPO NAMPT NOS1 NOS2 PDE4D PDE5A PPARG PRKCA PRKCB PTGS1 PTGS2 PTPN1 PYGL ROCK1 S1PR1 SIRT2 SRC TGM2 TNKS TTR

Column: Table1.XLSX-Overlapping_targets-overlapping_targets_Valproate
Genes (48): ACHE ACLY ADORA3 AR CA2 CA4 CCR2 CDC45 CPT1A CXCL8 CYP19A1 EDNRA F2 FABP4 G6PD GPBAR1 GRIA1 HMGCR HSD11B1 HSD11B2 HSD17B3 HSPA1A KDM5C MIF NR1H4 NR1I3 NR4A1 PEPD PLG POLB PPARA PPARD PTGER2 PTGER3 PTGES PTGS2 PTPN1 PTPRC REN SERPINA6 SHBG SLC22A12 SRD5A1 SRD5A2 TBXAS1 TERT UGT2B7 VDR
